Gene lists read by software from the paper's tables and supplementary files (Rummagene). Names were converted to human gene symbols, whatever the organism studied; row order is not kept.

Genes (669): B4GALNT1, CLDN11, EPHA5, PRICKLE1, GADD45B, CYFIP2, COL7A1, CTSO, POLE3, TK1, ITGA10, TMSB4X, AMOT, HLA-B, PPP2R5B, KIF23, NEIL3, GGT5, PKMYT1, FOXM1, KPNA2, SCD5, CERS4, GYS1, TM7SF2, COL4A2, FANCA, TNFSF4, NCF2, HDAC9, TAX1BP1, SOCS3, PGAM2, SYNJ2, DLD, GUSB, FBXO2, GBP2, TCF7, SMURF2, RCAN1, PIP4K2C, TNFRSF19, COL12A1, GAMT, PTPRM, ALDH2, ANGPT1, SLC3A2, H2AX, H2AJ, PSAP, EZH2, CGAS, RFC2, SEMA3B, MAP1LC3A, RRM2B, ENOSF1, ID1, RASA4, ANK2, FOSL1, H2AZ1, LPIN1, JAM2, AK4, PSMB8, PTGS1, CAMKMT, VAV2, PRPF19, CDC20, CDC45, PPP1R3C, TTF2, GTSE1, BRCA1, AKR1C3, LTA4H, NSD2, EGF, PLOD2, PGF, AOX1, ULBP2, IL6, CPE, DCHS1, BUB3, GNB3, IFNGR1, CA9, CREB3L2, DUSP6, RPA3, ALDOC, ORAI3, CASP1, CCNB1, CCL2, BCL2L1, GALNT6, DUSP8, GNPTAB, COXFA4L2, FES, SLC7A5, ORC6, HMGCS1, PPP1R14A, IGF2, TAF13, RHOQ, GCH1, PCYOX1, COL4A1, COL14A1, CBR3, OPTN, THOC3, SKP2, CYB5R1, NOTCH1, FANCI, VCAM1, SCP2, KLHL13, RRM2, DTYMK, SIK1, NAPRT, EXO1, ATP6V0A1, GMPR, RANBP1, MAD2L1, GADD45A, CCND2, SAT1, TRPV2, AURKA, ID2, TIMP3, AMOTL2, WNT16, PKP2, FANCC, CACNG7, AKR1B1, CTSS, ID4, ASS1, TELO2, TUBA1C, SDSL, NECTIN3, ATP6AP2, EIF4EBP3, MCM4, PNPLA3, RAD51D, HIF1A, BLM, EXOSC8, ID3, HNRNPA1, SERPINB2, ATG4A, CYBA, PLK4, SLIT3, GSTA4, TNFRSF10B, PDK1, FAXDC2, RBMX, CDKN1A, HNRNPUL1, LMO7, HNRNPM, TUBB4B, CXCL8, PSME2, HES4, LIG4, TNFAIP3, TOP3A, GALNT5, GLUL, TGFB2, RAD21, NEFL, ELN, C1R, DSG2, NUP43, PAK4, HS6ST1, PLAAT3, SMAD6, ADCY3, SMC1A, HGF, BUB1, HSD3B7, ASAH1, BIRC5, GBP3, EDN1, GBE1, COL18A1, CHEK1, PSMB9, ESPL1, H2BC5, TNFSF9, SEC11C, TEAD2, ORC1, BAMBI, MME, TGFB1, DARS2, CDC25B, IMPA2, H2BC11, ACTC1, MAP1LC3B, DHCR7, BTG2, DOT1L, H2AC6, PTPRN, XRCC3, CCNB2, HMMR, NFKBIZ, STING1, ATP6V1D, SLC7A1, IL1B, SESN1, AK3, DUT, CDKN2A, ALPL, PCNA, PGK1, MCM2, PLA2G4C, HMGB1, KLF2, SCARB1, IL11, NDC1, PGAM4, DDX39B, DUSP3, H4C5, KCNJ2, CAV2, THOP1, TFAP4, PTGES, PLPP3, OXTR, AFF1, CDKN2B, EREG, E2F1, XRCC1, ENO2, BIRC3, CAD, MYL5, RFC5, DUSP5, CCNA2, PDCD4, ACYP2, RFC4, RASSF4, RAD1, TAP1, TWIST1, NUP85, GDF5, SLC1A5, SNRPB, SOCS1, WASF2, MET, LAMC2, CERS1, TUBA1B, PLA2G12A, PERP, CLDN1, FAAP24, AMPH, TTK, TP53INP1, H2AC19, CREB3L4, ABCA1, TOPBP1, FBL, TJP2, AMPD3, FEN1, CSF2, UBE2S, CDA, FKBP5, PIM1, KCNJ8, GLI2, NUP88, MCM7, BNIP3L, RMI2, H2AC18, DPP4, LMNB2, MAD2L2, LAMA1, DNMT1, POLD1, BUB1B, HIP1, FADS2, CARD16, LYN, RAD54L, TNFRSF6B, TRPA1, TCF3, PRIM1, TIGAR, NMRK1, AXL, HS2ST1, HK2, H2BC12, CHMP2B, SOD2, FANCG, GEMIN4, SLC38A5, C3, RPS27L, WFS1, MSMO1, P2RX5, SRD5A3, CXADR, CDK2, TOMM40, EDNRA, MAN1A1, MUTYH, NGF, ARRB2, GNG2, MYBL2, TAF6, FZD8, CLU, JUP, SLC22A4, UGP2, EXOSC9, LMNB1, TOP2A, FGF11, RBL1, TEAD4, HSPA2, WIPI1, HCFC1, COL11A1, POLD3, SNRPA, NFKBIE, ZFPM2, CNOT9, MYO10, HS3ST3A1, SLC17A5, UBE2T, CHRM2, PER3, FUS, CASP3, BPGM, PLA2G4B, BBC3, NR3C2, NUP62, NEO1, MDM2, SLC39A8, RFC3, PARP2, CRYL1, NUP188, CYP51A1, ICAM1, DIAPH3, HSPA4L, BCL10, GLRB, CSGALNACT1, CDC6, RPL21, EDA2R, KCNMA1, GM2A, RPL17-C18orf32, COL4A5, SQSTM1, ITGA11, VAMP2, DKK1, HYAL3, SMAD9, GAS6, GALNT11, POLA1, TIMP1, BNIP3, DGAT2, LIF, F3, TBX3, FYN, RRAGB, IRF1, FUCA1, TGFBR2, CDC25C, TYMS, IL6ST, BRIP1, SC5D, CBLB, MCM6, SEPHS1, CASP2, PLK2, USP1, H2AZ2, BHLHE41, CYP2E1, MAML1, ASIC1, GSN, RAD51, NPC1, POLE2, CD58, TUBA4A, CKS2, SOCS2, FOLR3, LSS, SNRNP40, CDCA5, DCK, ANGPTL4, DNA2, CDKN2C, PTGER2, CDC25A, POLR2A, POLA2, CXCL1, LIG1, LIPA, COL5A3, SLC25A4, RNASEH2A, ENPP4, UCHL1, AKR1B10, ACTN4, FAS, LIPG, DYNC2LI1, SLIT2, H3-3B, IQGAP3, MSX2, NKX6-1, CNTNAP1, ITGA7, WEE1, GRK6, H3C6, RDH5, DCN, OR2W3, PLD1, ENPP1, HEPH, EEF1A2, EGR1, IL1A, STX3, POLE, FDFT1, GPX7, SUV39H1, ZMAT3, SMPD4, ALYREF, PYGL, FABP3, CD55, LSM2, NDUFC2-KCTD14, SKIC3, PKN3, MVK, MVD, PHGDH, SETD1B, NAMPT, CLCF1, FADS1, P2RX6, SNAI1, PFAS, CTSC, IDI1, COL6A3, APOE, H3-3A, CYLD, GPX3, PTGS2, EXOSC2, CLN5, MTHFD1, FANCD2, PABPC1L, NXT1, SLC16A2, TUBB3, TACC3, SMAD7, SQLE, PFKFB4, CXCL2, IRAK1, PIK3C3, CLDN4, EZR, PRPS2, KCNK2, PON2, MPI, NEFH, HHIP, PDGFRB, XYLT1, CD46, SF3A2, SGO1, TUBB, P4HA2, PTTG1, FZD7, STMN1, MMP2, NCEH1, FANCE, SHMT1, PTMA, DBF4, MARCKS, ETV4, TCOF1, CPEB2, ODC1, LIN9, COL15A1, XRCC2, RELN, PSMB10, PROS1, UBE2C, RIGI, PBX1, MCM5, DAZAP1, CKS1B, CDH4, DHFR, TBK1, BARD1, SQOR, HOMER3, CTSK, DKK2, P4HA3, ADA, DPM3, PLK1, FST, PSEN2, L1CAM, SYF2, KIF22, SNX2, STX12, CMBL, CCNG1, NEDD4L, LIG3, PDGFRA, AZIN2, NR4A1, MCM3, JAG1, CTF1, MMP16, NRG1, EGLN1, NTN4, SCD, GCNT2, S1PR1, H4C8, RASA4B, CDKN1B, P4HA1, ITGA6, ABCC3, ALOX5AP, RRM1, CACNA1A, TXNIP, NUP155, H2BC21, RBPJ, MARCKSL1, FBXO5, SLC1A1, SERPINF1, CA12, IRAK2, EME1, ME1, SPHK1, CXCL12, HMGCR, NUP107, CTSF, CDK1, ERO1A, CREBBP, FRMD6, SP100, UGCG, MAN2A1, SF3B3, SDC1
Column: 42003_2022_4369_MOESM4_ESM.xlsx-e_KEGG_genes-Gene_Symbol
Caption: performed RNA sequencing (RNA-seq) using pre-senescent and senescent human diploid fibroblasts (HDFs; Supplementary Data **1**)  Supplementary Data 1

Genes (13): RPA3, LMNB1, MRPL28, CXCL1, BRCA1, IL6, CXCL5, TCEAL1, BRCA2, AQR, CXCL3, RPA2, RPA1
Column: 42003_2022_4369_MOESM8_ESM.xlsx-Fig_1c-Unnamed_0
Caption: Read Archive under the accession numbers DRA009786. Source data are available in Supplementary Data **5**  Supplementary Data 5

Genes (5): IL1A, CXCL10, MMP2, CXCL8, IFNB1
Column: 42003_2022_4369_MOESM8_ESM.xlsx-Fig_7d-Unnamed_0
Caption: Read Archive under the accession numbers DRA009786. Source data are available in Supplementary Data **5**  Supplementary Data 5

Genes (171): ZRANB3, WRN, DGCR8, CNOT6L, EXOSC5, ERI2, TSEN34, FANCM, XRCC3, CNOT2, CNOT6, PRORP, HARBI1, RAD51, MAP1S, RPP21, APTX, EXOSC1, RPP40, EXOG, HMGA1, RAD50, ENPP1, RPP25, NME1, RAD1, DCP2, DIS3L, POLA1, POLB, EXOSC6, PDE12, DICER1, ENDOG, SLX4, ERCC5, MRE11, TSN, EXD3, SETMAR, RIDA, MRPL44, ELAC1, DCLRE1B, TOE1, EDC3, OGG1, NOB1, REV3L, ERN1, ENPP2, POP1, SND1, DNA2, ERI1, POLG, EXOSC3, ERCC1, EXOSC2, APEX1, ERI3, TSEN2, DNASE1L1, RAG1, PAN2, ZC3H12C, XRCC2, APLF, RAD9B, NEIL1, DNASE1L2, RAD51D, RAD9A, POLN, DBR1, DNASE1, EXOSC10, RNASEH2B, RNASE4, RAD51B, TATDN3, DDX1, POP5, SMG6, ELAC2, NEIL2, TSEN15, ERCC4, CNOT7, EXOSC9, AEN, TREX1, RPS3, NTHL1, REXO2, SMUG1, FEN1, NEIL3, DCLRE1A, POLD1, EME1, HMGA2, G3BP1, GEN1, EXOSC4, EME2, RPP14, PGAP1, DIS3L2, DCLRE1C, PMS2, SLX1A, CNOT8, DFFB, POLE, ZC3H12D, XRN1, PNPT1, RBBP8, CPSF3, RNASEH2C, RPP30, N4BP2, RNASEL, PNKP, TDP2, RCL1, PAN3, ZC3H12B, ANG, EXOSC8, APEX2, CNOT1, REXO1, RNASEK, TSEN54, POP7, FAN1, EXOSC7, RAD51C, RPP38, POP4, DROSHA, ALKBH1, EXD2, RNASET2, TREX2, XRN2, NOCT, ENDOD1, PPP1R8, TDP1, PARN, PLD6, ISG20, EXO1, ASTE1, MUS81, DNASE2, TATDN2, RNASEH1, ENDOV, DCPS, ZC3H12A, TATDN1, RNASEH2A, REXO4, MBD4, ISG20L2, DIS3, PELO
Column: 42003_2022_4369_MOESM6_ESM.xlsx-a_Early_Late-PROBE
Caption: using pre-senescent and senescent human diploid fibroblasts (HDFs; Supplementary Data 1 and 2). Pre-senescent TIG-**3**  Supplementary Data 3

Genes (143): TREX1, RIDA, RPP30, ZC3H12D, RNASE4, NEIL3, HMGA2, APEX2, EXOSC3, ALKBH1, TATDN3, RAD51C, PNKP, EXOSC9, REXO4, TREX2, TDP1, XRN1, APEX1, DNASE1L2, SMUG1, ERCC4, ENPP2, ELAC2, MUS81, MRPL44, POP1, EXOSC6, RBBP8, POLD1, RAD50, ZRANB3, PELO, EXOSC10, MRE11, MBD4, EXO1, N4BP2, REXO2, SETMAR, RPP25, DCPS, REV3L, DNASE1, APTX, ENDOG, XRCC2, NME1, POLB, ERCC1, RPP40, RAD9B, DFFB, RPP21, DBR1, PPP1R8, TATDN2, RNASEH1, ANG, DGCR8, DCLRE1C, HMGA1, SND1, POP4, TSEN54, EXOSC7, DCLRE1A, POLN, XRN2, PRORP, ZC3H12C, PNPT1, FANCM, RAD51, CNOT7, RNASEH2C, RCL1, DCLRE1B, EXOSC5, TATDN1, ISG20, ENPP1, NTHL1, CNOT8, NEIL1, CPSF3, DNASE1L1, EME1, RAG1, RAD9A, POLE, ERCC5, RNASEH2B, OGG1, TOE1, ZC3H12B, ASTE1, DICER1, POP7, NOCT, ELAC1, MAP1S, ERN1, RPS3, CNOT6L, RPP38, EME2, RNASET2, RPP14, EXOSC1, EDC3, RAD1, NEIL2, TSEN34, XRCC3, PGAP1, PARN, DNASE2, DCP2, REXO1, POLA1, TSN, ZC3H12A, POLG, RNASEL, EXOSC8, POP5, TSEN2, RNASEH2A, SMG6, ISG20L2, PAN3, EXOSC2, CNOT2, PMS2, WRN, FEN1, CNOT6, NOB1, CNOT1, DDX1, ENDOD1, EXOSC4
Column: 42003_2022_4369_MOESM6_ESM.xlsx-a_Early_Late-GENE_SYMBOL
Caption: using pre-senescent and senescent human diploid fibroblasts (HDFs; Supplementary Data 1 and 2). Pre-senescent TIG-**3**  Supplementary Data 3

Genes (157): ISG20, ERN2, DNASE2B, ERCC1, ERCC4, AGO1, DMC1, NME1, ENPP3, RPP30, CPSF3, EXOSC4, DDX1, SETMAR, RPP21, ZC3H12C, POLG, NEIL2, ASTE1, CNOT1, RPP40, RNASEH2A, RNASE1, RNASE2, RAG1, RNASEL, RPP38, RAD51, FEN1, RPP14, POP5, ZC3H12D, DCLRE1C, PAN3, AGO2, RNASE3, TREX2, PGAP1, EXOSC10, POLA1, MRE11, DFFB, DCLRE1B, EME2, RAD9B, APTX, MUS81, ENPP2, TREX1, DNASE1L1, TOE1, POP1, REXO4, MAP1S, EXOSC6, EXOSC1, RCL1, DICER1, RAD51C, ALKBH1, POP7, ELAC1, ISG20L2, REV3L, DCLRE1A, MBD4, DCP2, CNOT2, RAD9A, PNPT1, NOCT, DNASE1L3, ENDOG, RNASE4, DCPS, POLB, DNASE1L2, RPP25, MRPL44, CNOT8, PARN, DNASE1, EXOSC8, RNASE6, N4BP2, TSEN54, HMGA2, XRN1, ERCC5, POP4, PELO, NEIL1, RNASET2, EDC3, POLN, RBBP8, ERN1, TSN, PRORP, OGG1, XRN2, RNASEH2B, NEIL3, EXOSC7, PXDNL, DGCR8, TSEN2, TDP1, XRCC3, SND1, RNASEH2C, REXO1, RNASEH1, EME1, RNASE11, EXO1, CNOT6, FANCM, RPS3, AZGP1, PPP1R8, RAD50, ZC3H12A, ZRANB3, APEX1, ZC3H12B, POLE, ENDOD1, TATDN2, ENPP1, NOB1, SMUG1, EXOSC9, SMG6, TATDN3, RIDA, DXO, TATDN1, ELAC2, POLD1, EXOSC2, HMGA1, TSEN34, APEX2, WRN, RAD1, DNASE2, REXO2, EXOSC3, PNKP, NTHL1, CNOT6L, CNOT7, EXOSC5, RNASE7, DBR1, XRCC2
Column: 42003_2022_4369_MOESM6_ESM.xlsx-b_Early_Late_IMR90-PROBE; 42003_2022_4369_MOESM6_ESM.xlsx-b_Early_Late_IMR90-GENE_SYMBOL
Caption: using pre-senescent and senescent human diploid fibroblasts (HDFs; Supplementary Data 1 and 2). Pre-senescent TIG-**3**  Supplementary Data 3

Genes (177): TSEN15, EXOSC6, RPP25, CNOT8, G3BP1, EXOSC1, CNOT6, XRCC3, RAD51C, OGG1, TSEN54, TSEN2, DNASE2, RNASE4, ZC3H12B, ALKBH1, TDP1, HARBI1, POP5, TDP2, ERCC1, CNOT1, DMC1, ZC3H12C, PAN2, ERI1, POLB, PRORP, RNASET2, GEN1, EXOSC10, FEN1, NEIL3, DNASE1L1, NME1, POLE, RNASEL, TSN, POLN, EXOSC3, DIS3, RPP38, AEN, FAN1, ISG20L2, PPP1R8, RAD1, RAD51B, ANG, SND1, REXO2, CPSF3, TATDN2, RPP14, EXOSC5, MBD4, ENDOV, DCLRE1C, RNASEH1, POP1, SMUG1, DROSHA, ENDOG, EXOSC9, DNASE1, DICER1, EDC3, DNA2, PDE12, REXO1, EXD3, ZC3H12D, DFFB, ELAC1, RAG1, ENPP1, DCLRE1A, DIS3L2, REXO4, ISG20, POLD1, EXD1, ENDOU, NEIL1, WRN, RAD50, MUS81, N4BP2, ERI2, TSEN34, POLA1, EXOSC2, CNOT6L, PLD6, CNOT2, APLF, EXOSC8, TREX1, TREX2, ERCC4, ERN1, RPP21, SMG6, RAD9B, RPP40, NEIL2, RNASEK, ERN2, APEX2, XRN2, RAD9A, AZGP1, APTX, RBBP8, RNASEH2A, REV3L, ENPP3, XRCC2, RAD51D, EME2, DIS3L, EXD2, TATDN3, ASTE1, EXO1, APEX1, RNASEH2C, EME1, ERCC5, PGAP1, ERI3, HMGA1, SETMAR, FANCM, PAN3, DNASE1L2, RPS3, POLG, DDX1, RAD51, NTHL1, POP7, MRPL44, PNKP, EXOG, SLFN14, ZC3H12A, MAP1S, DBR1, PNPT1, ZRANB3, RCL1, ELAC2, XRN1, RNASEH2B, SLX4, DNASE1L3, DCLRE1B, ENDOD1, EXOSC7, TOE1, PARN, DCPS, RPP30, HMGA2, PELO, PXDNL, CNOT7, DGCR8, SLX1A, POP4, EXOSC4, DCP2, TATDN1, ENPP2, PMS2, NOB1
Column: 42003_2022_4369_MOESM6_ESM.xlsx-c_Vector_HRasV12-PROBE
Caption: using pre-senescent and senescent human diploid fibroblasts (HDFs; Supplementary Data 1 and 2). Pre-senescent TIG-**3**  Supplementary Data 3

Genes (147): MUS81, DCLRE1A, EXOSC10, TSN, ANG, ENDOG, FEN1, PPP1R8, RBBP8, RNASEL, XRN2, ERCC1, DGCR8, RAG1, ISG20L2, TATDN1, CPSF3, TSEN2, NEIL3, XRCC3, PXDNL, TDP1, DDX1, RPS3, TATDN2, POLG, ENPP3, EXOSC3, TREX2, EXOSC4, ERN2, CNOT6, DNASE1L2, DCLRE1C, XRN1, DFFB, ALKBH1, ZC3H12B, XRCC2, NOB1, TOE1, RPP25, PELO, REXO4, EXOSC9, NTHL1, ZC3H12D, CNOT7, ELAC2, ENPP1, DCPS, ISG20, REV3L, POLA1, SMG6, PMS2, ENPP2, POP7, DMC1, EXOSC5, PNPT1, POP5, REXO1, ASTE1, APTX, PGAP1, APEX1, RPP40, DCP2, RPP30, DNASE1, PARN, EXOSC6, MBD4, APEX2, SMUG1, RPP14, PAN3, TATDN3, EXOSC1, POLN, ELAC1, RNASEH2A, EXO1, EXOSC8, EME2, WRN, POLE, RNASEH2B, RAD1, RCL1, RPP21, DBR1, CNOT8, RNASEH2C, REXO2, SETMAR, RNASE4, NME1, CNOT1, ZRANB3, DCLRE1B, MRPL44, RNASET2, HMGA2, POLB, POLD1, ERCC5, RNASEH1, MAP1S, RAD51, EME1, RAD9A, ZC3H12C, EXOSC2, RPP38, TSEN34, SND1, OGG1, POP4, FANCM, TSEN54, NEIL1, ERN1, EXOSC7, ERCC4, DNASE2, CNOT2, DNASE1L1, CNOT6L, AZGP1, RAD50, ENDOD1, ZC3H12A, TREX1, DICER1, PNKP, PRORP, NEIL2, DNASE1L3, EDC3, SLFN14, RAD51C, RAD9B, HMGA1, POP1, N4BP2
Column: 42003_2022_4369_MOESM6_ESM.xlsx-c_Vector_HRasV12-GENE_SYMBOL
Caption: using pre-senescent and senescent human diploid fibroblasts (HDFs; Supplementary Data 1 and 2). Pre-senescent TIG-**3**  Supplementary Data 3

Genes (129): RNASE4, ENPP3, RNASE2, ISG20, RAG1, DCLRE1A, ERN2, ELAC1, POLA1, RPP38, RAD51, DNASE1L2, TSEN2, ISG20L2, RBBP8, DNASE1L1, NTHL1, TREX2, OGG1, ELAC2, HMGA2, PNKP, PGAP1, RAD50, POLD1, ZC3H12A, HMGA1, REXO2, RPP14, EXOSC7, ERN1, RNASE1, MRPL44, DCLRE1C, NEIL1, TDP1, DFFB, RNASEL, ASTE1, PARN, MRE11, DCP2, RAD9A, FEN1, RNASE6, TREX1, DNASE1L3, POP5, ERCC4, RNASEH1, XRCC2, RPP21, MAP1S, DBR1, RAD1, CNOT7, EXOSC8, ALKBH1, XRCC3, POLB, DGCR8, EXOSC1, APEX1, TSN, ERCC5, DCLRE1B, DCPS, EXO1, WRN, TSEN34, ENPP2, DICER1, PPP1R8, CNOT8, REXO4, POLE, EDC3, ENDOG, DNASE2, CNOT6, RPP40, EXOSC4, TOE1, POLG, EXOSC5, RNASE3, ENDOD1, RNASET2, NEIL3, REV3L, SMUG1, DXO, APTX, RPP30, POP4, EXOSC10, ERCC1, POP1, MBD4, NME1, AZGP1, DMC1, RCL1, RPP25, CNOT2, RNASEH2A, SMG6, TATDN2, DNASE1, AGO1, NOCT, RPS3, RAD51C, CNOT1, SETMAR, ENPP1, MUS81, EXOSC9, RIDA, DDX1, APEX2, DNASE2B, PRORP, RNASEH2B, POP7, SND1, EXOSC2, PELO, AGO2
Column: 42003_2022_4369_MOESM6_ESM.xlsx-d_TIG-3_WS-PROBE; 42003_2022_4369_MOESM6_ESM.xlsx-d_TIG-3_WS-GENE_SYMBOL
Caption: using pre-senescent and senescent human diploid fibroblasts (HDFs; Supplementary Data 1 and 2). Pre-senescent TIG-**3**  Supplementary Data 3

Genes (160): REXO2, RNASEL, EDC3, RAD50, EXO5, RNASET2, AGO2, RPP25, CNOT7, NOB1, GEN1, ENPP3, TATDN2, POLD1, POP5, TDP1, RNASE9, ERI3, XRCC3, RNASE6, DBR1, APEX1, ENPP1, ERCC4, PLD6, EXOSC2, XRN1, NEIL2, APEX2, RPS3, DGCR8, TOE1, HMGA2, OGG1, TSEN15, DIS3L, ZC3H12D, RAD1, EXOSC8, REXO1, MRPL44, TSEN54, MAP1S, RPP14, CNOT2, PDE12, RBBP8, DNASE1L3, RIDA, CPSF3, FANCM, ERN2, RNASEK, RNASEH1, EXOSC4, ZC3H12A, DXO, POP1, ERCC5, DMC1, EXOSC7, SND1, PXDNL, POP4, ZRANB3, ISG20, DNASE2, PAN3, ZC3H12C, ERI1, TSEN34, EXO1, DFFB, ENDOD1, EME1, SETMAR, RNASEH2B, HARBI1, SMUG1, POLB, DCLRE1B, REV3L, WRN, HMGA1, AGO1, DNASE1L2, XRN2, EXOSC1, POLE, RNASEH2A, EXD3, DICER1, EXOSC3, NOCT, NEIL3, PGAP1, MBD4, RNASE1, MRE11, MUS81, SLFN14, AZGP1, RNASE2, REXO4, EME2, RAD9B, RCL1, RNASE7, PPP1R8, EXOSC6, RAD51C, ERN1, AEN, PARN, PAN2, DIS3L2, ELAC2, PRORP, RNASE8, EXOSC10, NTHL1, TSEN2, SMG6, RNASE3, RNASE13, EXOG, CNOT6, DCLRE1A, RAD51, NEIL1, EXOSC5, TSN, DCP2, ZC3H12B, DNA2, DNASE2B, APTX, N4BP2, XRCC2, RPP40, RNASE10, EXD2, CNOT8, PNKP, EXD1, DDX1, POP7, G3BP1, DCLRE1C, RPP30, FEN1, PNPT1, ALKBH1, TREX2, CNOT6L, POLA1, ISG20L2, CNOT1, ENPP2, DCPS
Column: 42003_2022_4369_MOESM6_ESM.xlsx-e_NF_WSF-PROBE
Caption: using pre-senescent and senescent human diploid fibroblasts (HDFs; Supplementary Data 1 and 2). Pre-senescent TIG-**3**  Supplementary Data 3

Genes (141): HMGA2, ZC3H12A, ELAC2, SND1, EME1, XRN1, REV3L, RPP25, PNKP, RAD51, RPP40, RNASET2, PARN, DCP2, RNASE10, POLE, EXOSC1, EXOSC4, SLFN14, RNASEH1, REXO4, ISG20, APEX1, ISG20L2, PXDNL, PPP1R8, RIDA, WRN, XRCC3, RNASE3, EME2, RPS3, DFFB, N4BP2, MBD4, ERCC4, DCLRE1C, POP4, APTX, PRORP, PGAP1, EXOSC2, EXOSC7, EDC3, DCLRE1B, POP5, TDP1, AGO1, FANCM, POLD1, DNASE1L2, FEN1, AGO2, CNOT7, RAD50, TSEN54, RCL1, RNASEH2B, CPSF3, RNASE6, CNOT6, ENPP1, DCLRE1A, REXO2, EXOSC6, ENDOD1, SMG6, RAD1, DNASE2B, MRE11, DNASE1L3, RNASE8, DMC1, ZC3H12B, EXOSC3, RAD9B, RNASEH2A, EXO1, RPP14, RNASE9, AZGP1, SETMAR, CNOT2, ZRANB3, REXO1, RAD51C, POP7, POLB, DICER1, SMUG1, PNPT1, XRCC2, NEIL2, RNASE7, MAP1S, TSN, RNASE13, ENPP2, DDX1, NTHL1, DGCR8, DCPS, ZC3H12D, TREX2, DXO, TOE1, NOCT, CNOT1, NEIL1, RNASEL, MUS81, CNOT6L, POLA1, RPP30, EXOSC5, NOB1, HMGA1, ENPP3, ALKBH1, POP1, TSEN34, NEIL3, ERCC5, MRPL44, APEX2, ERN2, RBBP8, PAN3, XRN2, RNASE1, CNOT8, ZC3H12C, TATDN2, DNASE2, RNASE2, EXOSC8, OGG1, TSEN2, DBR1, ERN1, EXOSC10
Column: 42003_2022_4369_MOESM6_ESM.xlsx-e_NF_WSF-GENE_SYMBOL
Caption: using pre-senescent and senescent human diploid fibroblasts (HDFs; Supplementary Data 1 and 2). Pre-senescent TIG-**3**  Supplementary Data 3

Genes (1010): LPAR1, ADAMTS14, PITPNC1, ZNF385A, BCL2A1, LIPH, GBP3, CSE1L, FANCB, MEIS3, NR2C2AP, KYNU, HNRNPH1, LOC728392, CKAP2, IL13RA2, PRR11, DYNC2I2, ASB2, PPP2R5B, FST, NCAPH, MICOS10-NBL1, FAM89A, ZNF710, HMMR, RFC5, MINDY1, THBD, TEK, NTSR1, SHCBP1, KRT17, FMN2, RFC1, SCN9A, ID3, XRCC4, RECQL4, CEP55, CENPA, EME1, CXCL1, IQGAP3, KCNK2, TNFAIP3, SVIP, RAD51AP1, NREP, MIS18BP1, PTGER2, TRAIP, DSN1, BIRC5, HNRNPDL, CEBPB, PSG5, FKBP1A, RAD21, PRUNE2, HELLS, CBX1, SAT1, CHAF1A, ATAD2, TNFRSF10D, MMP15, PTGS1, EPHX4, CXCL12, GINS2, PREX1, PTTG1, C2CD2, SPAG5, HSPA1A, HAUS3, SERPINA9, G2E3, FAM162A, DNA2, PCDH18, RHNO1, SAA1, SKIC3, RIF1, PRPS1, RBBP7, CHRNA1, MZF1, LHFPL2, STAG2, KIF15, RAB6B, DHRS7, CCDC85A, FGGY, PAWR, DLGAP5, C1S, CCNE2, PFKFB4, CDKN2A, FOXQ1, ASF1B, LBH, DIAPH3, RRM2, ERCC6L, ICAM1, TMEM156, PLXDC2, MRGPRF, HNRNPA2B1, MYCT1, CDKN1A, HMGN2, FZD2, MAD2L1, F3, ARRDC4, EXD3, ENPP1, PPP1R16A, BGN, PPP1R12A, GTSE1, MYBL1, SGCE, CYFIP2, MBNL2, LDB2, GJA1, EHF, CFH, MCM7, PBK, SANBR, PSG7, SACK1D, POU2F2, GMNN, PRR16, FAM111B, CDCA7, ZNF22, PDE5A, ALCAM, OXTR, CLSPN, FSTL1, DUSP5, MOAP1, RASA4B, NUSAP1, HAUS8, NRG1, ENC1, SH2D4A, CIART, ESCO2, UBE2T, RRM1, KIFC1, FEN1, MMP12, SKA2, F11R, RECK, PGM5, C18orf54, PYCR1, RGS20, ZNF367, NUCKS1, FANCG, RGS16, CDC6, CHEK1, DUSP8, CD109, MRGPRX3, KNTC1, GCH1, EFEMP1, MCM3, PTGER4, CEP70, CEP78, ASAP3, PRRX1, TAGLN3, SACS, GBP1, POLE, KLF2, GABARAPL2, KRTAP2-3, ANKRD37, MMP7, CDCA2, TRIB1, NUDT14, KIAA1217, STXBP1, SERTAD4, DEPDC1, TROAP, MRNIP, CDK17, STMN1, CENPN, MYO1D, CDH4, NEK7, GRK5, ITGA4, COL11A1, H4C5, APOD, ACP3, QPRT, TUSC2, SPRY2, SLC8A1, POGLUT3, PLK1, LCE2D, STAG1, CDCA8, JAG1, TJP2, SPC25, KIF18A, TACC3, H2AX, CDT1, DTX4, QPCT, COL6A3, SERINC2, PLAU, CCNF, RHBDF1, SMC4, TNFRSF10C, ASPM, TOP2B, BRCA1, PRSS12, IFITM2, PAMR1, RASD1, PTPRU, SKA3, RAD51D, TMSB15A, CXCL8, ARHGEF3, TPR, HMGB3, DHFR, KPRP, PHGDH, H2BC11, NFIX, CCNB1, TRIM6, NCAPG, ELMOD1, PCLAF, SEPTIN7, PRSS3, DEK, TRIM55, IL6, DOCK10, CDK2, UHRF1, CLMB, LRRCC1, HPCAL1, SOD2, COL3A1, ANGPT1, CAV1, PHETA1, RAC2, TNFRSF1B, IL6ST, RMI1, NPC1, ACP7, XRCC3, GINS1, FN1, CORO2B, DUSP4, COL10A1, SKA1, RFWD3, WLS, DCLRE1B, PLK4, C5orf34, ORC1, EEF1A2, GMIP, SCARA3, CMKLR2, AMPD3, TMEM158, LOXL1, PCDH10, BATF, NCAPG2, ZNF438, AEBP1, ADGRE5, CYP3A7, JADE1, ERGIC2, EREG, LMNB1, ROBO4, FBXO5, TMEM130, COL1A2, CCN1, DOCK4, DNAJC9, PKDCC, APLN, RBBP8, PI3, PAQR4, NRM, CDKN2C, SEMA3F, SGO2, CPAP, ETAA1, BLM, PTN, CLN8, EXOSC4, ATP6V0A1, CST4, SCG2, GALNT10, OBI1, GDF15, MYOF, TMEFF2, UQCC5, CSF3, BTN2A2, CHI3L1, PTMS, DSCC1, CTSS, FANCD2, ODC1, SPP1, H4C8, ATP6V0C, CSF2, NTF3, PHETA2, CST1, CABYR, SLIT2, CERKL, RFLNB, EPHA4, LMO7, MET, COL5A2, BSCL2, RGS3, RGCC, BHLHE41, BDKRB2, SLC20A1, TMEM154, CRIM1, RELN, S100A4, COMMD3-BMI1, MAFF, TMEM200B, CDCA3, DBNDD1, PROSER2, PARPBP, GPX8, COXFA4L3, GPD2, IL1B, SYNJ2, PCOLCE2, MYBL2, GREM2, LMO4, TIMELESS, GPR68, FLRT3, PDE1C, SLC18B1, PSIP1, MCM2, INCENP, KIF20A, BRIP1, LCE3D, MCM4, CDKN3, TMCC3, HMGB2, NASP, HNRNPD, ZFYVE28, LARP7, AHNAK2, CLDN1, PLEK2, ADGRA2, MXRA8, PMEPA1, PRC1, MBNL1, TNP1, SERPINE2, SMC3, LCE1E, ECT2, KIF2C, ANLN, EXO1, FBN1, NDC1, CYBRD1, ZWINT, ALOX5AP, C4orf46, FAM111A, TMEM47, CCL3, C3, PRIM1, NTNG1, POLQ, GPC6, DTL, TMEM119, OXCT1, PSTPIP2, ID2, PLEKHM1, DUSP6, TSEN15, E2F7, RNF5, THBS1, CXCL5, KCNJ2, CDCP1, PDPN, DDIT4L, EEIG1, SAPCD2, NFKBIZ, CENPM, CDH2, P4HA3, IRAK2, HMGN3, ARNT2, SOD3, L1CAM, ELN, SHANK1, TBXAS1, CA12, ATP10A, CYP1B1, FBLN1, SLC6A15, KIF5B, RFC3, RAB43, ANKRD28, SAA2, CIP2A, RAB3A, TNIP1, CDC20, CENPI, COL1A1, TOPBP1, DPYD, CXCL3, NEXN, SPRED2, UTRN, PVR, SOX17, RICTOR, LZTS1, GPR153, ATP1B1, FIRRM, CASP8AP2, SPDL1, APLP1, DDX11, MMP10, NCAM2, MKI67, TNFRSF21, SQOR, SERPINB4, ID1, RAD54L, PSG2, SLFN11, MRGPRX4, VCAN, KIF14, HSD17B11, PDGFRB, CNIH3, KRTAP2-1, TMTC3, NPTX1, CCDC80, COL15A1, OCIAD2, RBMX, DKK2, TYMS, UACA, AREG, PKIB, CAVIN4, TMEM204, CASTOR1, DONSON, MLKL, CCR1, CHRDL1, TSGA10, PGPEP1, CEP135, CENPF, TRPV2, PHTF2, FANCI, GK, VGF, CHST2, RACGAP1, ZC3H12A, NRIP3, MSH6, CTDSPL2, WDHD1, RFC2, CLEC2B, H2AJ, DDIAS, PLEKHA4, H2AC19, NCAPD2, GPSM2, KIF20B, CENPW, CDC25A, SCARB1, GREM1, ASPHD1, TNIK, CKAP2L, SP140, ANP32E, KRTAP2-2, ZWILCH, LZTS3, BORA, KCTD13, NSD2, DBF4, OLFML2B, PIK3CD, CCDC85B, BUB1, RNASEH2A, SMCHD1, STC2, CITED4, TGFB2, BPGM, PSMC3IP, IFITM1, GFPT2, ABCA3, H2AZ1, ARC, CCL2, HTRA3, EXOSC8, DOK5, C1QTNF1, POC1A, H2AC25, AXL, H3-3A, SCUBE3, LCE2B, PKN3, SIK1, AMIGO2, STC1, ANGPTL4, LPIN1, CXCL6, HIRIP3, EFEMP2, CCL20, SLC38A2, DDAH2, RAD54B, DKK1, SVIL, NUPR1, MSH2, LBR, ORC6, CSRP2, TPX2, PLS3, KCNC4, KTN1, SLC2A11, DEPDC1B, CDC45, BEX1, NRGN, ARSG, SNCB, CKS1B, POC1B, MELK, CHCHD10, CKS2, LIPG, WDR76, CCND2, UPP1, PSAP, COL16A1, H1-2, KIF18B, ESPL1, FANCL, PIMREG, BHLHE40, DPP4, MCM6, MAP3K10, F2RL2, NMI, APOBEC3B, FANCE, SPRR2A, KAZALD1, HMGB1, FAP, TXNDC17, PLA2G4C, SGO1, RPS6KA2, NR3C2, PODXL, ITGA11, BAMBI, OIP5, NCAPD3, PENK, TSPAN13, IL1A, NUCB2, ERBIN, PLAC9, ULBP1, HJURP, KIF4A, LCE1F, CLBA1, FERMT2, SRGAP2B, HSPA1B, FOXM1, GAS2L3, FZD6, MAPRE3, RGS4, PTK7, POLD1, EZH2, SERPINB2, PPIP5K2, HLTF, TMCC1, SNCA, DNER, NUF2, SUSD5, PDGFRA, TRPM8, TM4SF19, IRGQ, EMP2, HCLS1, CENPH, MEST, KCTD12, MYOZ2, IGFBP6, HSPB6, CDC42EP2, COL12A1, BARD1, DYRK3, CDH6, SPRY4, C1R, MCM8, APPL2, MMP1, NDC80, IL12A, EFS, LAMC2, CXCL2, CHAF1B, NRROS, MAP1LC3B2, CENPE, CCNA1, SPOCK1, UBALD2, SMC5, C6orf52, TMEM171, FZD7, RPL39L, CASP4, PRPS2, ADAMTSL1, WDR62, SPNS2, KRT34, SRGAP2C, SERPINF1, NAPRT, NPR3, SRGN, FANCA, EMILIN1, CEP170, ITGA7, MAP1S, CENPU, HNRNPA1, HES1, RAMP1, TMPO, BMP2, AURKB, ZSWIM6, SV2A, CES1, BIRC2, TENM3, CHTF18, NEFL, SULF2, SUSD6, ABTB3, CCDC14, ARHGAP11A, EXOSC9, HNRNPH3, BST1, TRIP13, XPO1, OLFML3, TNFRSF10B, CAMK2N1, TNFSF15, USP1, RIPK2, PCOLCE, SLC2A6, MARS2, ITPKA, RASA4, EDIL3, IER3, PELI1, NEK2, TRIML2, TNFAIP2, SPATA18, OAZ3, ANOS1, RBL1, FOLR3, MIS18A, PDLIM4, PRR7, SPRR2D, ADCY3, TMX4, KIF23, CENPQ, SPC24, CBR3, LCE2A, HAO1, KIF11, PEAR1, NKAIN1, NUP35, PRDM1, APCDD1L, DTX2, CCK, LCP1, PAICS, LDAF1, CCNA2, SMO, DNMT1, NEGR1, LCE2C, MTFR2, NQO1, RAD51, LRP11, RUMY2, SMAD1, WNT7B, ATP13A2, MND1, TRIM59, CDC25B, EEIG2, SRD5A3, CXCR4, RFPL4AL1, DUT, MCRIP2, KRTAP2-4, SPANXN4, CPNE2, TTC9, H2BC21, SMC2, TMEM132A, C1orf54, STIL, POLE2, CENPK, CDKN1B, CXADR, H2AC8, LIF, PRRX2, RFPL4A, VWA5A, LCE3A, NID1, PCNA, ACP5, LYPLA1, PRPF39, BTG2, CENPO, PSRC1, LIMS4, PKMYT1, NDP, RFC4, RNF128, CTXN1, CTNNAL1, CIDEA, E2F1, SULF1, RRAD, AURKA, TTK, MFAP4, HRAS, ITGAV, CDKN2B, INKA2, SH3RF2, MEIS1, KNL1, HAUS4, ADD3, CCDC88A, P2RX5, PHLDA1, BDNF, MCM10, MAP1LC3B, MILR1, TMTC1, SCLT1, PHF19, GPR75-ASB3, CDC7, FKBP11, IMPA2, PRKX, FKBP5, SLC43A2, CD36, KIF22, DGAT2, DCHS1, DCK, MASTL, NETO2, CYP2S1, MCTP1, PLK3, XRCC2, SPSB1, HES4, HAUS6, CALHM2, PNPLA3, TOP2A, CCDC85C, MMP3, HSP90AA1, CRLF1, CDCA5, MSX1, PIF1, ENTPD3, CDC25C, HAT1, TK1, SUGCT, QPCTL, HK2, KNSTRN, ITGBL1, BUB1B, CAMK1G, NEDD1, CDK1, NEIL3, DPYSL3, RAB31, CEBPD, POLA1, CD163L1, UBE2C, ERRFI1, CYSTM1, USP16, NEMP1, FLT1, ARHGAP11B, ABCA1, MREG, JCAD, TTLL5, DERA, OTUB2, MCUB, POLD3, CCNB2, MAN1A1, SLC16A6, CHRM2, TMEFF1, LIG1, LRRC40, CLK1, IER5L, FBXL16, PMAIP1, TCF19, CEMIP, DCN, TRIB3, TIMP3, FAM222B, KCNJ15, MMP17, MCM5, GINS4
Column: 42003_2022_4369_MOESM5_ESM.xlsx-fc2-Gene_Symbol
Caption: sequencing (RNA-seq) using pre-senescent and senescent human diploid fibroblasts (HDFs; Supplementary Data 1 and **2**)  Supplementary Data 2

Paper: PMC9797495 (part 2 of 3)
